Gene lists read by software from the paper's tables and supplementary files (Rummagene). Names were converted to human gene symbols, whatever the organism studied; row order is not kept.

Genes (5): FGF8 GLI1 HPRT1 MAP2 PAX6
Column: mmc1.pdf-1-Gene

Genes (849): A1CF A2M ABCA1 ABCA12 ABCA8 ABCB4 ABCG1 ABLIM3 ACKR2 ACTA1 ACTN3 ACVR1C ADA2 ADAM12 ADAM8 ADAMTS20 ADAMTS6 ADAMTSL1 ADCY2 ADD2 ADGRG2 ADGRG6 ADPRHL1 ADRA2A AGAP2 AGBL4 AGT AK4 ALDH1A1 ALDH1A3 ALDH1L1 ALDOC ALK ALKAL2 ALX4 AMER2 AMHR2 ANGPT1 ANGPTL1 ANGPTL4 ANK1 ANKRD53 ANKS4B ANXA1 AOC1 AP3B2 APCDD1 APELA APLNR APOA1 APOL1 APOL3 ARHGAP20 ARHGAP31 ARHGDIG ARK2C ART5 ASPDH ASPNAT ATL1 ATOH7 ATP10A ATP12A ATP1A2 ATP1B2 ATP2A3 ATP2B3 AVIL AVPR1B B3GALT1 B3GALT5 BAIAP3 BARX2 BATF2 BATF3 BDNF BEND6 BICC1 BIRC7 BLACAT1 BLNK BMP3 BMP5 BMPER BOK BSPRY BTBD17 C10orf143 C1QTNF1 C1QTNF4 C1QTNF7 C1R C1S C1orf232 C2 C3orf80 C5orf63 CA10 CA12 CACNA1E CACNA1F CACNA1S CALCR CAMK2N1 CAPN12 CASP4 CATSPERG CAVIN1 CBLC CCDC177 CCDC88B CCDC88C CCL2 CCN2 CCND1 CCR7 CD1D CD226 CD300A CD300LG CD34 CD38 CD6 CD93 CDH13 CDH4 CDH5 CDH9 CDKL2 CDKN1A CDKN2B CDX1 CEACAM6 CEBPA CFAP184 CFB CFH CFI CFTR CHI3L1 CHL1 CHRNA4 CHST4 CHST6 CIMIP5 CLCNKA CLDN2 CLDN9 CLEC18A CLEC18B CLEC18C CLEC1A CLK1 CLXN CMTM4 CNMD CNTN1 CNTN4 CNTN6 COCH COL13A1 COL16A1 COL3A1 COL4A4 COL6A6 COL8A1 CORIN CORO2A CORO2B COX6B2 COXFA4L2 COXFA4L3 CPA4 CPEB1 CPNE7 CPT1A CRABP1 CRACR2B CRYBG2 CRYL1 CRYM CSDC2 CSF1R CSMD2 CSMD3 CSRP1 CST1 CST2 CST5 CTNNA2 CTSF CTSH CTSS CXCL10 CXCL11 CXCL12 CXCL14 CXCL5 CXCL6 CXCL8 CXCR4 CYP1B1 CYP2W1 CYTH4 DAB1 DBNDD1 DCHS2 DCX DDB2 DEFB1 DENND1C DIRAS2 DIRAS3 DLK1 DLL1 DLL3 DNM3 DOK6 DPP6 DPYS DPYSL5 DRD4 DSCAML1 DUSP6 DUSP9 EBF1 EBF2 EDIL3 EDN1 EGR2 EGR3 EHD2 EHF ELMOD1 ELSPBP1 EMCN EMID1 EMX2 ENG ENO2 ENO4 ENPP3 ENTPD2 ENTPD8 ENTREP1 EPHA8 EPN3 ESPN ETV4 EVPL F12 F7 FAIM2 FAM107A FAM131C FAM163A FAM169A FAM20A FAM50B FAT2 FBLL1 FBXL7 FBXO32 FBXW10B FCGBP FCGR2B FGF8 FGFR3 FIBIN FLRT1 FLRT2 FMN1 FNDC11 FOXB1 FOXD1 FOXD2 FOXN1 FRMPD2 FRMPD3 FST FSTL4 FTCD FUT2 FUT3 FUT9 FZD10 GAB3 GABRB3 GABRG3 GABRQ GALNS GALNT14 GARIN1A GARIN5B GAS1 GATA4 GBP1 GBP2 GBP4 GBP5 GCGR GCK GCNT4 GDAP1 GDF10 GDF15 GDF5 GDNF GFRA2 GGN GIPR GJA3 GJA4 GLB1L3 GLI1 GLIPR1 GLP1R GLUD2 GNAO1 GPA33 GPAT3 GPR160 GPR20 GPR3 GPR50 GPRC5A GPRIN2 GPX3 GRHL3 GRIA1 GRID2IP GRIK3 GRIN2A GRIN3B GRM7 GUCA2B GUCY2C H1-2 H2AC20 H2AC6 H2BC11 H3-7 H3C10 H3C6 H4C8 HAGHL HAP1 HAPLN1 HAPLN2 HBEGF HCK HEPACAM HES2 HES6 HES7 HIC1 HIVEP3 HLA-B HMGCLL1 HMOX1 HMX1 HOXB9 HOXD13 HOXD8 HPN HPSE2 HR HRC HRH1 HS6ST3 HSD11B2 HSD17B14 HSPA2 HSPA6 HTR1F HTR2B HTR2C HTR6 ICAM5 IDO1 IFI16 IFI27 IFI35 IFI44 IFI44L IFI6 IGF1 IGFBP1 IGFBP3 IGFBP5 IGFN1 IGSF10 IKBKE IL18 IL1RAP IL1RAPL1 IL1RAPL2 INHBA INPP5D INSYN2B IQSEC3 IRF6 IRF7 ISLR ISM1 ITGA2B ITGA9 ITGB2 ITGB3 ITIH5 JOSD2 KCNC1 KCND2 KCND3 KCNG3 KCNH3 KCNJ4 KCNK3 KCNQ3 KHDRBS3 KIAA1210 KIF17 KIF25 KIF26B KIF5A KIT KLC3 KLF15 KLF2 KLHL4 KLK14 KLK6 KRTCAP3 LAMA1 LAMA3 LAMP3 LAMP5 LAP3 LARGE2 LDHD LDLRAD4 LEMD1 LGALS12 LGI1 LILRB2 LINGO3 LIPG LIX1 LLGL2 LMO3 LMTK3 LPL LRAT LRCOL1 LRFN2 LRFN5 LRP1B LRP2 LRP4 LRRC10B LRRC25 LRRC3B LRRC46 LRRC55 LRRC66 LY6G5C MAB21L4 MAF MANEAL MAOB MAPK15 MAPK8IP2 MARCHF4 MARVELD3 MAST1 MAT1A MDGA1 MDH1B MEGF10 MEIS1 MEIS2 METRN MFAP3L MGAT4C MKNK2 MKX MLKL MLPH MMP17 MMP19 MMP9 MMRN1 MOXD1 MT1E MT1F MT2A MTG1 MTNR1A MTSS2 MUC19 MUC3A MX1 MX2 MYCN MYEOV MYO1G MYOCD MYOM2 MYT1 NANOS1 NBEAL2 NCMAP NEBL NECTIN4 NEFL NEXMIF NEXN NFAM1 NFIA NFIB NFIX NGFR NHLH2 NKAIN2 NKAIN4 NMI NMRK2 NMU NMUR1 NNMT NPAS1 NPHS2 NPM2 NPNT NPR3 NPW NPY1R NR4A1 NR4A3 NRARP NRG1 NRK NRTN NT5M NTN5 NTNG2 NTS NTSR1 OAS1 OAS2 OCA2 OCIAD2 ODAD3 OGDHL OLFM1 OLFML3 ONECUT2 OR2I1 OR51E1 OTOG OTUD3 OVGP1 P2RX2 P2RY2 P2RY6 P4HA2 PAQR9 PAX2 PAX3 PAX8 PCDH9 PCK1 PCSK1N PCSK9 PDE3A PDE6G PDGFRL PDZD2 PDZD7 PDZK1IP1 PFKFB2 PGGHG PHLDA1 PHOX2A PIEZO2 PIGZ PIK3R1 PIK3R5 PLA2G3 PLA2G4F PLAAT5 PLAT PLAU PLCE1 PLCH1 PLCL1 PLIN4 PLIN5 PLP1 PLPPR1 PNPLA3 PNPLA5 PODXL2 POU2AF3 POU3F2 PPEF1 PPIL6 PPP1R1B PPP1R3G PPP2R2B PPP4R4 PRKCB PRL PRND PRODH PROM2 PRR15L PRR36 PRR7 PRSS22 PRSS8 PSMB9 PSORS1C1 PTCHD4 PTGES PTHLH PTN RAB25 RAB33A RASGEF1B RASGRF2 RASGRP1 RASGRP4 RASSF10 RD3 RELN REM2 RERG RFX4 RGS11 RHBDL2 RIC3 RIMKLA RIPPLY1 RNASET2 RNF223 ROBO4 RSAD2 RTN1 RTN4RL1 RTP4 RUNX3 S100A1 S100A6 SALL4 SAMD15 SAMD9 SAMD9L SARM1 SCG3 SCN2B SCN4A SCN4B SCN7A SCN9A SCNN1G SDS SELENOP SELENOV SEMA3C SERPINA5 SERPINB2 SERPINB7 SERPINE1 SFN SGSM1 SH3GL3 SHANK2 SHFL SHISA3 SHISA9 SIGLEC15 SIM2 SLC16A10 SLC16A11 SLC16A12 SLC16A4 SLC17A7 SLC17A9 SLC19A3 SLC22A11 SLC22A4 SLC24A3 SLC29A2 SLC2A1 SLC30A8 SLC32A1 SLC35F1 SLC44A4 SLC49A3 SLC52A1 SLC5A7 SLC6A4 SLC9A3 SLCO2A1 SLIT1 SLPI SMIM1 SMIM10L2A SORL1 SOWAHB SOX10 SOX18 SOX7 SP100 SP110 SPAG4 SPARCL1 SPATS1 SPI1 SPIB SPN SPSB1 SPTBN2 SPTBN5 SRPX2 SST SSTR5 ST8SIA5 STAB1 STAMBPL1 STARD10 STC1 STING1 STUM STXBP6 SULT4A1 SUSD5 SYNDIG1L SYNE3 SYNE4 SYNGR3 SYNJ2 SYNPO SYNPO2 SYT12 SYT2 SYTL2 TAC3 TAGLN TAGLN3 TAPBPL TBC1D26 TCAF2 TCF24 TDO2 TEK TESMIN TFAP2A TFAP2C TFPI2 TG TGFA THBS1 THSD1 TINCR TJP3 TLR3 TM4SF1 TMEFF2 TMEM132D TMEM132E TMEM171 TMEM178B TMEM220 TMEM225B TMEM26 TMEM52B TMEM88 TMPRSS13 TNFRSF10C TNFRSF11B TNFRSF1B TNFSF13B TNFSF14 TNFSF9 TNMD TNNI1 TNNT1 TNNT3 TOX3 TP63 TPCN1 TPH1 TRIM54 TRIM62 TRIM67 TRIM7 TRIM73 TRIML2 TRPC6 TRPM2 TRPV2 TSHZ2 TSPAN15 TSPAN5 TTLL10 TTLL7 TTYH2 TUBA4A TUBB2B TUBB4A TUBB8 UBA7 UCN2 UNCX UPK3B USH1G UTS2R VCAM1 VEGFD VENTX VGF VGLL3 VSX2 WDR81 WDR91 WIF1 WNT1 WNT16 WNT3A WNT6 WNT7A XAF1 XK XKR4 XYLB ZBP1 ZBTB32 ZC3H12D ZFP3 ZIC2 ZIC5 ZMAT3 ZNF385B ZNF454 ZNF528 ZNF619 ZNF750
Column: mmc4.xlsx-Sheet1-Table_S3

Paper: PMC12545897
